Paper: PMC8904508
Gene lists read by software from the paper's tables and supplementary files (Rummagene). Names were converted to human gene symbols, whatever the organism studied; row order is not kept.

Column: 41467_2022_28827_MOESM4_ESM.xlsx-SD11-Unnamed_5
Caption: data of 38 ancient individuals from seven sites in the MMD region, Nepal (Fig. **1**)  Supplementary Data 1-11
Genes (6): AKT3 EGLN1 EPAS1 GATB MLC1 TRIM67
